Paper: PMC11208364
Gene lists read by software from the paper's tables and supplementary files (Rummagene). Names were converted to human gene symbols, whatever the organism studied; row order is not kept.

Column: 12672_2024_1118_MOESM1_ESM.docx-2-Gene
Genes (15): CALB1, CIBAR1, DECR1, DPY19L4, ESRP1, GEM, NBN, OSGIN2, PDP1, PIP4P2, PSKH2, RALYL, RIPK2, TMEM64, TRIQK
